Paper: PMC5786029 (part 2 of 2)
Source: Rummagene, which extracts columns of genes from supplementary tables. Genes are given as human symbols even where the study used another organism, and not in the table's order.

Column: 41467_2017_2697_MOESM8_ESM.xlsx-EEAA_10-OverlapGene
Caption: IEAA, schizophrenia with EEAA, and age-related dementia20 with both IEAA and EEAA (Supplementary Data **6**)  Supplementary Data 6
Genes (1675): IL5, TNS2, GABPB2, GREM2, ITGA5, FLOT2, ATP2B1, HIC1, ACMSD, SRSF4, PDCD7, FRMPD2, IDO1, ACAA1, EDN3, TBC1D4, IPMK, NUP88, UBR2, UCMA, IQGAP2, API5, CCR6, SLC30A8, NFIC, AAMDC, CXCR4, LMCD1, PRIMPOL, CALCR, EHD4, C8orf82, DNAJC1, LIMS2, SLC66A3, JRKL, ECHS1, DGCR2, FZR1, ACTA2, CYP4X1, SIRPD, SPAM1, CCDC82, LGMN, UTP18, PADI6, UBE2D1, MANBA, RARS1, CD247, LITAF, TRIM31, SH2B1, PAM, TRIM59, SV2B, DLK1, LRCH3, AP2A2, CREG2, ACSF3, DOCK6, BAG4, POU5F1, MMP2, KICS2, TMEM63C, TSPAN32, RABEP1, EIF2AK2, PSD3, F2RL2, ICA1L, KEAP1, MAP7D1, PCBD2, SAMD14, EBF4, H2BC14, ACE, MPST, TYSND1, TPT1, PTPRE, PPP1R9B, CDC73, ACBD4, POLR3K, MAP3K1, MAP3K19, ZNF248, ZNF311, BRF2, SNX11, ROCK2, CST3, PGAP1, KPNA4, TNFSF18, SLC37A2, SPRED1, BTLA, LMTK2, NXNL2, HSD11B1, GTF3C3, CLN8, LMLN, SNX3, GPX6, REPIN1, GPAA1, KRT3, CHRNA3, TP73, NRROS, PPL, PRKCG, INAFM1, XPC, SARS2, SLC38A2, GABRR1, HEXIM1, RAB19, ARFRP1, RAD1, SPMIP5, CX3CL1, CENPQ, PIK3CB, MAD2L1, PRR5-ARHGAP8, COQ7, NPRL3, GIN1, RAB42, SPNS2, RAB1A, MGME1, HOXA3, SNX5, DCP2, PHACTR2, CHRNA9, DESI1, PROSER2, UNC5A, JUP, RNASE11, CLDN15, F13B, BAG3, PARP12, AMN, PRSS27, CHEK2, KRTAP5-1, RPIA, B3GAT1, VPS72, PPP2R5A, NDUFA5, COX6A2, GRID2, VWA7, AP3D1, GTF2F2, ITGAD, GEN1, UBA2, DEGS1, ASPRV1, NBEAL1, CHD6, LGI4, CYP2D7, CARM1, AIFM2, FASTK, TFAP2B, ZNF571, OR11A1, CYP46A1, LIPT1, SAP130, CDCP1, SPEF2, BMAL2, MPG, TNIP2, PCDHB1, PTAFR, SLC4A2, TCL1B, NCS1, MAN1A2, MITD1, SLC22A14, GRPEL1, B3GALT2, DOCK1, SLC22A6, SKI, FABP6, VARS1, IL2RA, SERPINB3, PRDM12, FBXO25, TNFRSF6B, SZT2, ZNF646, MED21, GPR17, LIN7A, GTF2IRD1, MFAP2, ZNF221, NFATC2IP, SMC6, ZP2, AADACL3, COX5A, DRG1, PLEKHA6, C2orf42, TOE1, MTERF1, KIFC2, COQ3, EIF5A, BTNL2, DNAJC4, ESRP1, C5AR2, INTS7, GDAP1, PRR23C, GOLGA5, MXI1, SLC26A11, KIAA1328, RLF, COPZ1, FBXO44, SNAI2, HOXD8, HS2ST1, TRHR, ARHGAP1, PLPP5, TCF20, CD63, LGALS1, CNDP2, TSPAN1, SLC3A1, OVGP1, ASB10, DHX40, SLC6A7, TTLL6, EIF4ENIF1, ERP27, FAS, SMARCE1, ZDHHC22, TNXB, CFAP97, TNIP3, ELP5, TMEFF2, SH3BP2, NAA11, ZNF222, ZSWIM5, EML4, GALNT2, BTG1, FXYD3, FAM193A, HSP90AB1, PKHD1L1, NOTCH4, TFF2, CDC20, ARHGAP8, KBTBD7, H4C12, ENY2, SLC10A1, MICOS13, SLC9A4, DOK4, TM7SF3, RDH14, DENND5A, PLCB2, MFAP4, TGFB1I1, EIF4B, DDHD2, RETNLB, TEKTIP1, ZNF843, LTBP4, OR51E2, TOP1, KLRF1, TSKU, MARK3, MAJIN, NPR3, CROCC, OR1L3, VPS8, HAP1, HLF, TOX, ADRB2, ATP2A1, PTMS, ANAPC16, REEP4, PRRT1, GOT1, IHO1, LMTK1, ZSCAN9, RDH5, TIA1, DEFA5, KIF2A, SFT2D3, CCHCR1, TACR1, ZC3H14, CDX1, FGF23, FKRP, TLNRD1, LDAF1, POLR2C, CFAP95, EIF2D, CHID1, ATF6B, CCNG1, AIRE, SPATA13, ATP2B4, COPZ2, SLC2A4RG, TANC2, CCDC27, LRRC14, PPDPFL, HK3, FRAT1, GMEB2, PCNX1, TLE4, FBXO46, ANKRD11, ICE1, KISS1, PHF21A, BTBD3, EFNA2, POLR1H, IGFN1, LRRC58, F2, ZNF250, AGPAT1, ERAL1, SERPINB6, NPTX1, INIP, C1QL1, HNRNPA0, AMMECR1L, PLA2G4D, MCM10, MFSD12, HPDL, CERS4, APOL6, ELOVL1, TDRD9, CACNG7, PACC1, QRICH2, PIK3R3, PCBP1, HEXIM2, CLIP1, LRRC43, RPL41, UROD, INAVA, ZBTB46, RYK, CSPG4, KIF21B, CCDC15, MLLT10, ASAP1, PGBD1, OSBPL8, TBCC, MEP1B, CRB2, AOPEP, ZNF517, ZNF680, MYBBP1A, SCAND3, ZC3H7B, FKBPL, SFXN5, NAGS, POMGNT1, MYCBP2, GRK3, QRFPR, ZNF165, TRIM44, ST8SIA5, SCGN, STX1B, DUSP19, PYY, EP300, CALU, HMGCL, UGGT1, POLR2D, XRCC6, GSG1L, KCTD20, ZNF454, ABCB5, DHFR, HAND2, CEMIP2, CDCP2, KNG1, ADGRE3, CAMTA1, GLRX2, SEPHS1, ACO1, GZMM, CDH2, FBXO16, SAYSD1, CDC34, ANAPC5, DNAH3, CYRIB, SFTPC, PEG3, NSD3, SCO1, SMG7, SEC14L2, FBXO2, PPP1R11, PHYH, EIF5, SLCO4C1, NDUFB7, OR5V1, ANAPC4, SRSF2, ZNF384, GPSM3, CFAP184, GUCA1C, ZNF570, PREPL, GRAP, VPS33A, ATP13A4, CD82, MTERF2, ZNF25, TXNL4A, KLF14, USP45, CLBA1, RAPGEF5, YPEL5, CHAMP1, COMMD5, TRAPPC3, IP6K2, SULT1B1, HDAC10, TTC17, DLG4, HSD11B1L, TTC4, ZNF391, MUTYH, LONP1, GARIN1B, TSSK2, IL31, DOT1L, MTRF1, C5orf24, ZNF138, PLA1A, OR12D2, ULK3, MAPK7, CCL17, ANKS4B, CSNK2B, ZNF37A, ACTR1B, CD320, GMIP, DNAAF4, LIX1, PLOD3, CATSPER3, TMUB1, PLEKHJ1, MINAR1, VN1R5, IDH3B, CCDC9B, ADNP2, COX4I1, ZNF532, SCAMP2, TOB2, HS3ST5, SGSM1, CREB3L1, ZNF7, TLCD5, SLC22A3, CYB561, CCDC71, SLC25A42, TTC21A, UBL4B, OR2B6, RER1, NFKBIE, ARPC5, EPPK1, CDH15, AKR1B10, PDE4A, NFKBIB, CPA6, KLF9, CPXM2, TIGAR, CYB5R5, NUDCD2, C19orf38, SIX5, GLB1L3, PSORS1C1, TASP1, GINS4, CFAP91, IFT54, STMN3, GRM6, WDR48, FIGN, IRAK3, SIRPG, CYP2A7, DISP2, AFAP1, TMOD4, MEIG1, RNF4, MTCL2, PLA2G4E, BCL2L11, INTS12, CLTCL1, TCL1A, SPSB1, INPP5F, HR, PNLIPRP2, HAMP, RNASE10, KLF11, PRAC1, ARMH4, SPR, FOXC1, PRTG, ALG14, DRICH1, MYOZ3, NECTIN1, TUBGCP6, NAP1L4, RAE1, PHF5A, SCN8A, PDCL, TEX35, CNDP1, RBFA, NEURL4, H3C11, TRPC4, GSE1, DYRK3, RFK, ZIM2, GABRR2, P3H4, HTT, GSTCD, EPC2, ABLIM2, IGFBP1, SPINK7, SHCBP1L, UBOX5, AGTPBP1, GMEB1, LBH, STAP1, TLDC2, SMUG1, TM9SF3, CTDNEP1, TMEM45A, KCNJ4, EMX1, ADAM10, ZBTB6, LSS, MSH3, PADI2, UPF3A, HECTD3, PLCH2, RPL35A, SPINK5, KRT4, COG3, CPLX3, SLC66A2, EXOSC4, MBTD1, SEC24A, GRINA, SLC8A2, EML5, TFF1, NRIP1, PLA2G3, PLA2G7, H2BC15, SCAF8, CIMAP1C, RNF213, RTN4, DRC5, TPMT, DDIT4, ELF3, GPR31, E2F7, NOM1, WNT5B, HNRNPA1, MKI67, MTFP1, OSBPL11, MGAT1, LYPD6, FBXO17, PPP1R14B, GUCA1A, AARS2, PLEKHA5, DNAJC3, ESD, PGBD5, ASPM, APOM, SLC29A1, LAMB2, LIN28B, TOMM7, VEGFB, MYD88, KIR2DL4, RAC1, SENP2, STK38, PCSK5, MNAT1, CDH10, KGD4, ASH2L, SMCO3, PARD6G, TBC1D2B, KRT18, PHF21B, MYH13, SKAP1, ESRRB, NARS1, PHF12, TRIM27, HSD3B7, ZSCAN26, TULP3, FUOM, SLC9B1, PWP2, RPL11, AAK1, TDRD3, ZNF33B, ASB15, BBS5, DNAH17, CHST3, PTPRC, LUC7L2, RNF185, GRIK3, TMEM41B, ABR, ATP13A1, ZFR, TMEM212, CCDC125, SNX25, RNF175, TRIM15, FOXK1, WNK2, SAPCD1, CHGA, DCAKD, VPS50, TMBIM6, S1PR5, CALM1, MRPL37, ZNHIT1, ZNF629, MTMR12, DHRS13, CD28, MACIR, SNRNP25, ASCL2, ACADVL, QRICH1, MIPOL1, PARS2, CDK19, IQUB, PALM2AKAP2, SMARCD1, NRBP2, RNF170, CSK, STIP1, NT5C3A, FKBP9, TESK2, PLEC, SHKBP1, FRAT2, LANCL1, CDC16, CBX3, FKBP2, TRIM68, GPD1, HELB, PRAP1, C12orf56, SLCO6A1, C12orf71, RINL, NCKAP5L, ZNF33A, PTPN21, HNF1B, ADPRH, ANKRD10, GSN, MPP2, AGER, CTH, CAMLG, ASB5, TLCD4, RTEL1, ADGB, IGSF5, OR14J1, GGT6, WDR26, POLR3H, ACTRT2, SMC5, GPR156, PAK6, SLC35F1, DNM2, HHEX, ESYT3, NR1I2, PLN, HMGN2, BRAF, GCHFR, PEX10, HMMR, DLG1, NUDCD1, UGT2B11, IL1R1, TRIM33, CLASP2, SETD1A, CBLB, HSPA1L, LRTM1, MAP4K4, ALCAM, LGI3, DAZAP1, PPCDC, IGFBP6, RELN, TMEM270, H2BC12, NME9, TACC2, IPO7, CCNJL, HSF2BP, DVL2, NFE2L3, CARMIL1, HEATR5B, LPAR2, TADA2B, SPNS1, HNRNPR, RRP1B, FBXO38, PRAC2, PPP1R16A, SYK, FOXP1, EPCAM, SUSD6, TRIR, IFT80, RNASE9, MEGF11, SLC25A18, ACOT12, ATG2A, TSGA13, CDCA4, KDM7A, OTUD7A, MEIS3, CCND2, PLCB3, AHNAK2, H1-5, CDK7, ARMC6, TMEM150C, CBX1, C3orf62, ASCC1, TKT, KRT8, B9D1, LSM3, LAT, EGFR, COX5B, AKAP19, HHIPL1, GALNT16, COQ9, NENF, PRPH2, FAM117B, CDC42BPG, GPX5, SERPINB9, SRGN, PLXNA2, SCN11A, MYH2, EEF2KMT, BCL2L14, ZCCHC4, SLC22A8, NUDT22, XBP1, MATN2, NMT1, LNX1, SLC25A37, SLC8A1, YIPF1, MRAS, CSTPP1, PRDM8, DAGLB, SLC30A1, NECAB1, SLC44A3, TSBP1, MNX1, RPS23, ZNF668, C5orf58, AGAP3, DRC9, CENPC, ANKRD36B, H2AC11, TRMT5, SLC25A1, BIRC6, UBA5, NTM, PKIB, PIGN, FASTKD5, GSK3B, FRYL, LARP1B, PYGO1, COL19A1, GLIS1, PRAMEF1, CDH7, PPM1B, MDFIC, SDHB, GRHL3, HLA-DRB5, CDSN, ZNF155, SERPINB4, PDK2, SNU13, DUSP5, TMEM9, CPNE4, CBX5, JPH1, RBM24, BUB1B, GAMT, ITGA11, PIGT, MELK, ABHD18, DGKZ, GFM1, PSORS1C2, ACTMAP, LYSMD1, KCNS3, MRPS33, CNN3, ACAD11, TRIM42, NHLRC1, CIAPIN1, PSG9, GPR84, EYA3, CCDC134, SPATA7, NVL, SPRYD3, PPT1, TMEM218, KLHDC8B, SREK1, MYH1, FAIM, RPAP3, NABP2, PIK3AP1, CLDN10, COL9A1, CCDC117, SPTBN4, LMAN1L, CD300LB, POM121L2, GPRC5C, B3GNT4, KIFBP, POU2F1, EDEM3, HOXB13, CALY, ATP13A2, LUM, LDHB, TSGA10, CARD18, SNX13, RASA2, SAMHD1, CARF, NPY1R, ZKSCAN4, H4C11, FYB2, RALA, RGL1, SSBP2, ZSCAN31, LIMCH1, KMT2A, RECQL5, HPCA, MPI, GORASP1, GPT, FOXH1, H2AC16, GAP43, TMED1, ALX3, HOXD9, MRPS12, ANKRD30A, ZNF236, GPX1, GLP1R, DLGAP2, COBL, SCNN1B, DIO1, UBASH3A, GINS2, OSBPL3, CHRNA5, THRAP3, WBP11, FBXO28, PLCD3, CALCOCO1, ZNF474, NR3C1, OR12D3, EMC8, TMEM200C, COL13A1, CITED2, COL8A1, MMP12, TRPT1, RAB3IP, CISD2, ELOA, SPOCK2, PRPSAP1, TSN, NT5C1B, H2BC11, DIABLO, HELQ, ADGRA2, TIPE2, HSPA1A, PHYHIP, SLC38A6, USP3, BBS10, MAMDC2, GSC2, GUCY1B1, LRRC24, MGP, ATG4D, CENPH, CSRP2, SPACA9, TRPA1, EMX2, TRIM40, SYNPR, ZNF436, ZNF14, MLF2, SYBU, BAD, POU2F3, DUSP8, CREB3L2, FECH, MRPL30, RACGAP1, SMAD3, DNAJB4, LTO1, MYH8, PDLIM5, WWC1, HOXD3, PSG4, PHF23, LOXHD1, HOXA2, CLEC2D, SPATC1, NKAPL, GPS2, SLC17A6, LYPLA2, SYNPO, PBX2, CISD1, CIPC, ARMC5, CDC42BPA, RNASE12, CATSPERD, GPAT4, EIF4A2, ARHGEF12, ESS2, TLR2, ACAP1, UBE2E3, DNAJB12, C8B, CCNE1, PWWP2A, CNPY1, UBASH3B, FUBP3, RALGPS2, CALM2, ZNF521, ARHGAP19, C3orf70, SUGP2, TTC23L, RBP3, LRP6, SLC22A2, LRATD2, RPP25, LSM2, PAPOLB, RNF157, SPRN, RADIL, ARSJ, GRIA1, C12orf60, STON2, FAM219B, TRAF3, KRT72, CENPU, OPLAH, H3C10, STAR, ZNF831, KLF13, PPA1, MIER1, ITPK1, NDUFS7, NPHP3, RNF34, AMY1A, GPHA2, KLF4, YWHAZ, NBPF4, CCDC102A, LNP1, OPA1, PI4K2B, SLC7A1, SPINT3, FNDC5, CDH22, GSAP, SAFB, SEC14L4, ATP5MJ, RBM17, SLC33A2, WFDC2, BEND5, POMP, EBAG9, TBK1, ZNF664, GLB1L2, DZIP1, PODNL1, MFSD11, B3GNT7, ARHGEF16, ACSL1, TMEM229A, TNFSF11, CDC42EP3, SELENOO, DCAF4L2, TEF, PPP2R5B, COCH, TMC7, GRK4, DMPK, DMWD, CLIP2, COPS7A, CEP85L, DDX11, RERE, H4C13, MXD1, GPD1L, DISP1, ACO2, SIM2, SMTNL2, LRP3, RFC4, TRIM2, VMP1, WDR33, DCAF15, FAR1, TRAF3IP3, CHRNB4, TMEM181, RPAIN, MSGN1, KIF1A, KCTD5, KRT78, HOXD4, SCNM1, DPM2, HSPA12A, OR52I1, GIMAP8, ZBTB16, CLMN, WBP4, CD19, KRT76, CDH6, UGT8, RAB4B, RETN, RYR3, EPHA5, HSPG2, TRIOBP, HSBP1L1, BNIP3, CCDC9, LURAP1, MMP13, EHD1, MEP1A, CD300A, PA2G4, ZDHHC17, USP19, H2AC15, HOXD1, MCM3AP, COX17, ZNF45, PDE4B, KIDINS220, GOLT1A, SGCA, H6PD, PPT2, PIEZO2, C15orf62, STRN, OR2Y1, NTN4, NFE2L1, TRIM10, ADGRG5, SNX10, OR51D1, CCNB1, NSMCE4A, RNF39, CEP70, OCIAD1, GPR107, NHLRC2, MACROH2A2, CYP2D6, PKP4, DPH1, GPR157, UNC5B, OR2AT4, BAZ2B, ATOH1, ZNF385A, OR51E1, SEMA6C, USF2, PCBP3, SLC1A5, KCTD15, SOAT2, MIA, CRACDL, APOH, RECQL4, TTC8, PARP10, LNPK, TMPRSS3, KATNIP, C6orf15, EGLN2, MTG1, CAB39L, HMBOX1, CECR2, DCLRE1C, ALOX15, OLAH, FZD3, HPSE, XYLB, EPHA7, PAOX, MEI1, ERC1, RTL6, GDF11, NCF2, PIGL, MIER3, PDZD2, OVCA2, RABEP2, SCN1B, C11orf21, RARRES1, TMEM101, GCOM1, RFX4, MINDY2, CRTAM, KDELR2, SAR1A, PPY, PLD4, SP8, ZNF775, FRZB, TCF19, NACA2, CCDC69, ZNF778, ITGAX, DCBLD1, ACOXL, ZNF479, CEP68, CLEC17A, RNF5, P2RY1, C1orf74, UBE2Q2, RHBDF1, ESYT1, HOXD10, SLC35D1, IPO11, HSCB, RAB11FIP1, LAG3, SPINK13, NUDT16, CEBPA, NR2F1, RAPH1, TGDS, IFT25, CDCA7L, SH3GLB1, AKR1B15, C2orf15, PFKL, F2R, BABAM2, PRAMEF12, DSTYK, MYH3, POPDC2, FERMT3, CMTM6, AHCYL1, FIS1, YBEY, SIRPB1, GAST, COLEC10, ART4, LPL, ABI2, SNRPA, TCEA3, SLCO2B1, KDELR3, C5AR1, ASGR1, ZNF488, SLC7A10, PIP5KL1, TSPYL5, EGFL8, HNRNPA2B1, CHRM1, NOL12, SHC3, ITSN2, SEC14L3, DLGAP4, RUSF1, TXNDC15, GUCY1A1, SCAMP5, C6orf47, TRIM26, KLHL32, CDC42BPB, GTF2A1, SEC14L5, CCND1, SLC37A3, PLA2G2A, DOHH, RBM22, NCKIPSD, TMEM54, GPATCH11, IGFBP3, DIMT1, MAPK12, TNRC18, LIME1, PLCB4, CAMK2A, TSPAN12, GRID2IP, BMF, PRKAR2A, ADPRM, RABL3, NSG2, AKR1D1, RRM2, USP4, KLHDC4, ECHDC3, SETD9, SLC22A1, CACNG2, ST3GAL6, ENO1, ZBTB35, ZNF408, ID4, EPN2, RNF112, MROH7, GAB4, TMEFF1, MACROD1, PITHD1, SULT1E1, PIANP, THADA, INTS4, HPN, ZNF879, HOXA1, C2orf66, RPL36, RASAL2, TGIF2, ARHGAP39, PIP4P2, GPR132, IL36R, YBX2, NFE2, MORN1, OVOL2, PMM1, TAF12, CPS1, HNRNPL, ATP5MG, H2AC14, SERPINB11, GNAS, AVP, STRN4, ZNF230, HPS3, TRIM67, ASIC5, NDUFAF7, LRRCC1, NCKAP1, YEATS4, RNLS, KRT79, PRKD2, SLC5A2, CSDC2, INPP5B, RNF41, CLEC6A, AP5Z1, ZBTB14, GDA, F11, SPINK9, CFAP107, PSG5, ACAA2, CD44, SRGAP1, TMEM151B, GARIN1A, STPG4, CYP2A6, ARID2, FAM222B, FDX1, CST11, SLC35B2, EIF3M, PRR23B, CIMIP5, WDR12, DDX46, SIRT2, SLC2A4, MTF1, DLG5, TSNAX, PBX4, CENPV, MFN1, SLC67A1, NANOS1, GALE, RHOA, FKBP10, COX14, OXT, NR6A1, ARHGEF10, ARHGAP18, CYP20A1, RPS6KA1, SPOCK3, SLFN12, MAPK11, TMBIM4, TECR, RALYL, PNISR, ZC3H10, MPL, KCNG1, LHFPL2, CCR7, PHGR1, IGF2R, UBE2D3, BMP1, STRIP1, ELF1, XPNPEP1, ASIC1, ANGPTL3, RIGI, SLC34A2, MIA2, LHFPL7, ITGA3, TMCC2, DHX34, CLDN7, CCL22, LAPTM4B, MED8, LNPEP, NIFK, PXDC1, SMARCC2, CCNT2, SCNN1G, DUSP22, KCTD11, RFX8, MPC1, JAK1, CYS1, PGS1, MKRN1, PANK3, H2BC13, UBALD2, GBX1, DMC1, GABARAP, VGLL2, ZNF649, DDX17, UBP1, NDRG1, FBLL1, HNRNPF, ZGPAT, TPH2, SLC25A30, TTC22, LSM1, CLMB, SMC4, MYH4, XPOT, KIAA1958

Column: 41467_2017_2697_MOESM5_ESM.xlsx-IEAA-Unnamed_8
Caption: identified 11 putative cis-eQTLs located in seven of the eight associated loci (Supplementary Data **3**)  Supplementary Data 3
Genes (9): KDM1B, CARMIL1, SMC4, NHLRC1, STXBP4, TRIM59, IFT80, TPMT, SCGN

Column: 41467_2017_2697_MOESM5_ESM.xlsx-IEAA-significant_cis-eQTL
Caption: identified 11 putative cis-eQTLs located in seven of the eight associated loci (Supplementary Data **3**)  Supplementary Data 3
Genes (7): NHLRC1, CARMIL1, H2AC6, TPMT, BTN3A2, STXBP4, KPNA4
